Paper: PMC12006964
Source: Rummagene, which extracts columns of genes from supplementary tables. Genes are given as human symbols even where the study used another organism, and not in the table's order.

Column: bc5c00008_si_001.pdf-5-Unnamed_0
Genes (6): C2, C3, C4A, C5, C6, C7
